Source: Rummagene, which extracts columns of genes from supplementary tables. Genes are given as human symbols even where the study used another organism, and not in the table's order.

Genes (5): CCL17, CCL5, GAPDH, IL10, IL6
Column: 13287_2024_Article_3694.nxml-Table_1-Primer

Paper: PMC11003084
